Paper: PMC6274377
Gene lists read by software from the paper's tables and supplementary files (Rummagene). Names were converted to human gene symbols, whatever the organism studied; row order is not kept.

Column: molecules-21-01224.nxml--Sample; molecules-21-01224.nxml--Sample_No
Caption: Studies were conducted on 22 cultivars, belonging to four cultivar groups of O. fragrans (**Table 3**)  Twenty-two O. fragrance cultivars of four cultivar groups used in this studyC1C2C3C4C5C6C7C8C9C10C11C12C13C14C15C16C17C18C19C20C21C22
Genes (12): C3 C9 C7 C4A C5 C6 PLAC8 C2 SUPT20H C12orf57 BBS9 TBL1XR1
